Paper: PMC5033454
Gene lists read by software from the paper's tables and supplementary files (Rummagene). Names were converted to human gene symbols, whatever the organism studied; row order is not kept.

Column: pone.0163415.s003.docx-0-Increasing_ASE_in_DRB_1
Caption: published report by Ip and colleagues [57] suggests that this may be the case (**S2 Table**)  Alternative spliced events in responses to DRB and CPT.“+”: exon inclusion;”-“: exon exclusion. DRB: 5,6-Dichloro-1-β-D-ribofuranosylbenzimidazole; CPT: camptothecin.(DOCX)  Click here for additional data file
Genes (34): ACTG1, ADD3, APH1A, ARHGEF1, ARRB2, ATP2C1, ATP5F1C, ATP6V1H, BRD7, CLNS1A, DOCK2, EFCAB14, ESYT2, FAM76B, FHL1, GMFG, GNAO1, IFNAR2, ILF3, KDM2B, KDM6A, LCP2, MAST1, MPRIP, MTCH2, NAE1, PAPOLA, PHLDB1, PICALM, RUNX1, SPPL2A, TM9SF2, UBE3A, WDFY1

Column: pone.0163415.s003.docx-0-Increasing_ASE_in_DRB_4
Genes (54): ACLY, AGFG1, AHCYL1, APH1A, ATG13, ATP2B4, CELF2, EIF4A2, EIF4G3, EMSY, ENO1, ENTR1, FUBP1, HADHB, HLA-G, HMGCS1, HMGXB4, HNRNPDL, HNRNPL, HNRNPLL, HUWE1, IL2RG, LGALS9, LRPPRC, LTBP4, MAPT, MCRS1, MEF2A, MPRIP, NIN, NT5C3A, ODF2, P4HA1, PDZD4, PNPLA6, PTPRC, R3HDM2, RBM6, RCC2, RPL13A, SF3B3, SH3KBP1, SND1, SNRPB, TCF12, TPT1, U2AF1, UBE2J1, VMP1, WDR33, XPO6, YBX1, YLPM1, ZC3H14
